Source: Rummagene, which extracts columns of genes from supplementary tables. Genes are given as human symbols even where the study used another organism, and not in the table's order.

Genes (13): CD86, CD28, CD274, TNFRSF18, CD27, ICOS, TNFSF18, CD40, CD80, TNFRSF14, CTLA4, PDCD1LG2, BTLA
Column: main.nxml--Unnamed_0
Caption: although CD40, LAG-3, and PD-L1 approached significance with higher levels in the DoxR cells (**Table 1**)  Summary of immune checkpoint proteins present in wild-type versus doxorubicin-resistant (DoxR) osteosarcoma cell lysates (cellular) and media (soluble)TargetBTLACD27CD28TIM-3HVEMCD40GITRLAG-3TLR-2GITRLPD-1CTLA-4CD80CD86PD-L1PD-L2ICOS

Paper: PMC8346678
